Gene lists read by software from the paper's tables and supplementary files (Rummagene). Names were converted to human gene symbols, whatever the organism studied; row order is not kept.

Genes (6): CD19, CD47, FAP, TNC, TNF, TNFRSF17
Column: v1.xml-TABLE_2-Target; v2.xml-TABLE_2-Target

Paper: PMC13526709
